Paper: PMC9053941
Source: Rummagene, which extracts columns of genes from supplementary tables. Genes are given as human symbols even where the study used another organism, and not in the table's order.

Column: RA-010-C9RA03736E.nxml--Target_gene
Caption: in the blank control group. The primers used for real-time PCR are listed in **Table 2**  The primers used in this studyHAS1HAS2HAS3MMP-9GAPDH
Genes (5): HAS1 HAS3 GAPDH HAS2 MMP9
